Source: Rummagene, which extracts columns of genes from supplementary tables. Genes are given as human symbols even where the study used another organism, and not in the table's order.

Genes (58): AUTS2 BCL6 BHLHE22 CADM1 CBLN2 CDH6 CDH8 CLMP CNTN4 CNTNAP2 CPNE8 CRYM CUX1 DKK3 DUSP6 EMX2 EOMES EPHA3 EPHA5 EPHA6 EPHA7 FGF17 FLRT3 HCRTR2 ID2 IGFBP4 KLHL29 LHX2 LIX1 LMO3 LMO4 LUZP2 NHLH1 NPY NR2F1 NR2F2 NR4A2 NRP2 PAX6 PCDH8 PENK PLXND1 RORB SATB2 SEMA3E SLN SOX9 SP8 TBR1 TENM1 TENM2 TENM4 THBS1 TSHZ2 USP6 VSTM2L WNT7B WSCD1
Column: v1.xml-Table_1-Gene

Paper: PMC9245854
